Paper: PMC10360225
Source: Rummagene, which extracts columns of genes from supplementary tables. Genes are given as human symbols even where the study used another organism, and not in the table's order.

Column: 12957_2023_Article_3102.pdf-3-Gene
Genes (9): RPS6, RPS5, RPS3, RPS8, RPS27A, RPS15A, UBA52, RPS13, RPS16
